Paper: PMC9157543
Source: Rummagene, which extracts columns of genes from supplementary tables. Genes are given as human symbols even where the study used another organism, and not in the table's order.

Column: DataSheet1.doc-0-CorGene
Caption: Click here for additional data file
Genes (131): ANLN ARHGAP11A ASPM ATAD2 AURKA BIRC5 BLM BNIP1 BOD1 BUB1 BUB1B CANX CCDC18 CCDC34 CCNA2 CCNB1 CDC20 CDC23 CDC25C CDC7 CDCA3 CDCA5 CDCA8 CDK1 CDKN3 CENPA CENPE CENPH CENPI CENPK CENPL CENPN CETN3 CIP2A CKS2 CLSPN CNOT6 DBF4B DEPDC1 DEPDC1B DHFR DLGAP5 DSCC1 DTYMK EME1 ERCC6L EXO1 FAF2 FANCB FANCI FBXO5 GEMIN5 GMNN GTSE1 HJURP HMGB2 HMMR HNRNPA2B1 HNRNPAB ITGB3BP KIF11 KIF14 KIF15 KIF18A KIF18B KIF20A KIF23 KIF2C KIF4A KIFC1 KNSTRN KPNA2 LMNB1 MAD2L1 MELK MND1 MRPL22 MRPS9 MSH2 MTFR2 NCAPG NCAPH NDC1 NDC80 NEIL3 NEK2 NOL11 NPM1 NUDCD2 NUF2 NUSAP1 ORC6 PIF1 PLK4 POC5 PRIM1 PRR11 PSRC1 PTTG1 PWWP2A RAD51AP1 RAD54B RAD54L RARS1 RBM22 RBM27 RPL26L1 RUMY2 RUMY4 SASS6 SGO1 SGO2 SKA3 SLF1 SMC4 SPAG5 SPC25 SRSF1 SSB TCERG1 TCOF1 TICRR TPX2 TROAP TTC1 TTK UBE2C UBTD2 USP1 XPO1 ZBED8

Column: DataSheet1.doc-0-CorGene_1
Caption: Click here for additional data file
Genes (131): ALG10 ATAD5 AURKB BARD1 BRD8 BRIP1 BUB3 C21orf58 C4orf46 CBX3 CCDC138 CCDC43 CCNF CCSAP CCT4 CDC25A CDCA2 CDK2 CDT1 CENPF CENPO CENPQ CEP152 CHEK1 CIT CKAP2 CKAP2L CKAP5 COPS8 CSE1L DCLRE1B DCP2 DDIAS DDX46 DEK DIAPH3 DNA2 ECT2 ERCC8 EXOSC9 FAM111B FANCA FANCM FEN1 FIRRM FUBP1 G2E3 G3BP1 GEMIN6 GINS1 H2BC15 HASPIN HELLS HNRNPR KIF20B KIF22 KNL1 KNTC1 LRR1 LRRC40 LSM5 MAT2B MCM10 MCM6 MIS18A MIS18BP1 MRPL19 MTBP MTIF2 MZT1 NASP NEDD1 NEMP1 NIF3L1 NOP58 NUCLEOLIN NUDCD1 OIP5 PAICS PARPBP PBK PIMREG PLK1 PNPT1 POLE2 POLQ PPAT PRC1 PRIM2 PSMC3IP RACGAP1 RAD17 RBL1 RBMX RFC3 RFC5 RFWD3 RPA3 RPAP3 RPE RRM2 RUMY1 SFXN1 SHCBP1 SHLD3 SKA1 SKA2 SLC38A9 SMC2 SNRPG SPC24 SRSF10 SRSF3 SRSF7 SUV39H2 TBC1D31 TEX30 TFAM TOP2A TPRKB TRAIP TRIM59 TYMS UBE2T VRK1 WDHD1 XRCC2 ZCCHC9 ZNHIT6 ZWILCH ZWINT

Column: DataSheet1.doc-0-CorGene_2
Caption: Click here for additional data file
Genes (131): AGGF1 ANP32E ARL6IP6 ARMC1 ATG4C ATP23 AUNIP BORA BRCA1 C1D C5orf15 CEBPZ CENPU CEP128 CEP55 CEP78 CFAP36 CHML CHORDC1 COMMD10 CRIPT DBF4 DCTN4 DDX20 DDX41 DENR DHX57 DNMT3B DONSON DPH5 DTL E2F1 E2F7 EEIG1 EXTL2 FAM161A FANCL FIGNL1 GAS2L3 GEN1 GFM2 GINS2 GPN3 GPR180 GPR19 H2AZ1 HDAC3 HMGXB3 HNRNPC HNRNPU HSPA4 HSPA9 HSPD1 IFT56 KHDC1 KIF3A KPNB1 LIN9 LYRM7 MAML1 MCM4 MED7 MIS12 MKI67 MMS22L MORN2 MRPL1 MTF2 MTREX MXD3 NOP16 NSD2 NSL1 NUP107 NUP37 NUP62CL ORC1 OTUD6B PA2G4 PCLAF PHAX PHF6 PNO1 POC1A POGLUT2 PPWD1 PTGES3 RAN RAPGEF6 RECQL4 RIOK2 RMI2 SAAL1 SAMD15 SERBP1 SIKE1 SKP2 SLU7 SMC3 SMN1 SRFBP1 SRSF2 SSX2IP STIL STMN1 TACC3 THG1L THOC1 TIMELESS TMED9 TMPO TRIP13 TRMT13 TRUB1 TSLIG2 TTC27 TTF2 TYW3 U2SURP VBP1 WDCP WDR12 WDR36 WDR76 ZCCHC10 ZFP1 ZFP62 ZGRF1 ZNF346 ZNF354A ZNF367

Column: fgene-13-798020.nxml--Gene
Caption: BUB1, CCNB1, BUB1B, CCNA2, CDC20, MAD2L1, AURKB, NDC80, and PLK1 levels were significantly correlated (**Table 5**)  Hub genes in the PPI networkCDK1BUB1CCNB1BUB1BCCNA2CDC20MAD2L1AURKBNDC80PLK1
Genes (10): AURKB BUB1 BUB1B CCNA2 CCNB1 CDC20 CDK1 MAD2L1 NDC80 PLK1
